Source: Rummagene, which extracts columns of genes from supplementary tables. Genes are given as human symbols even where the study used another organism, and not in the table's order.

Genes (9): KRT26, KRT27, KRT80, KRT84, KRT81, KRT82, KRT85, KRT25, KRT83
Column: pone.0303868.s001.pdf-11-K50

Paper: PMC11142441
